Gene lists read by software from the paper's tables and supplementary files (Rummagene). Names were converted to human gene symbols, whatever the organism studied; row order is not kept.

Genes (37): ACAN, ADAMTS4, BGN, C1R, C1S, C3, C4A, C4B, C5, CCL2, COL2A1, CXCL8, GJA1, GJC1, HAS2, HAS3, HMGB1, HYAL1, HYAL2, HYAL3, IL1A, IL1B, IL6, KRT19, MMP1, MMP13, MMP2, MMP3, MMP9, PTGES, PTGES2, SOX9, TGFB1, TIMP1, TIMP2, TNF, TP53
Column: Table_2.XLS-LFC_5000_geneID_ensembl_subread-gene_id
Caption: KRT19, MMP9, PTGES2, TGFB1, TIMP1, TIMP2, TNF, and TP53, but they were not DEGs (**Supplementary Table 2**)  Click here for additional data file

Genes (38): ACAN, ADAMTS4, BGN, C1R, C1S, C3, C4A, C4B, C5, CCL2, COL1A1, COL2A1, CXCL8, GJA1, GJC1, HAS2, HAS3, HMGB1, HYAL1, HYAL2, HYAL3, IL1A, IL1B, IL6, KRT19, MMP1, MMP13, MMP2, MMP3, MMP9, PTGES, PTGES2, SOX9, TGFB1, TIMP1, TIMP2, TNF, TP53
Column: Table_2.XLS-LFC_5000_geneID_ensembl_subread-symbol
Caption: KRT19, MMP9, PTGES2, TGFB1, TIMP1, TIMP2, TNF, and TP53, but they were not DEGs (**Supplementary Table 2**)  Click here for additional data file

Paper: PMC7531038
